Paper: PMC4278271
Source: Rummagene, which extracts columns of genes from supplementary tables. Genes are given as human symbols even where the study used another organism, and not in the table's order.

Column: oncoscience-01-0745.nxml--Gene
Caption: carried out between 58-62°C for 30 seconds (specific annealing temperatures are provided in the **table**)  PCR Primer sequenceβACTGAGE1SSX2ARRDC5C4orf17C20orf201DDX4NT5C1BSTRA8TDRD12
Genes (9): C4orf17 DDX4 TDRD12 GAGE1 NT5C1B SSX2 STRA8 ARRDC5 LKAAEAR1
